Paper: PMC10631499
Source: Rummagene, which extracts columns of genes from supplementary tables. Genes are given as human symbols even where the study used another organism, and not in the table's order.

Column: sla-278-e1313-s001.docx-4-Calcium_Signaling
Genes (216): ACKR3 ADCY1 ADCY10 ADCY4 ADGRB3 ADGRE3 ADGRG1 ADGRV1 ADRB1 ATF4 ATP2A1 AVPR1B BDKRB2 BRS3 CACNA1E CACNA1F CACNA1G CACNA1S CACNA2D3 CACNA2D4 CACNB4 CACNG1 CACNG2 CACNG3 CACNG6 CACNG7 CACNG8 CALCR CAMK2A CAMK2B CATSPER1 CCL17 CCL2 CCR1 CCR2 CCR4 CCR6 CCR7 CD70 CEBPB CELSR3 CHRM4 CHRM5 CHRNA1 CHRNA6 CHRNB3 CMKLR1 CNGA3 CNGA4 CNGB3 CNR1 CNR2 CREB5 CSF3 CX3CR1 CXCL8 DEFB108B DEFB110 DEFB115 DEFB116 DEFB124 DEFB129 DRD1 DRD2 DRD4 DRD5 DUSP1 EDNRB ENPP6 FICD FOS FSHR FZD7 GALR1 GALR2 GHRHR GIPR GLP1R GLP2R GNAL GNAO1 GNAT1 GPR119 GPR12 GPR139 GPR142 GPR149 GPR15 GPR150 GPR17 GPR174 GPR179 GPR183 GPR20 GPR3 GPR34 GPR50 GPR52 GPR55 GPR82 GPRC5A GRIA2 GRIK3 GRIN1 GRIN2A GRIN2C GRM1 GRM3 GRM4 GRM6 GRM7 GRM8 HCRTR2 HRH3 HTR2A HTR2C IL13 IL17A IL17C IL17RA IL1A IL1B IL1R1 IL4 IL6 LHCGR LIF MAP2K3 MAP3K14 MC1R MC2R MC4R MMP13 MMP3 MTNR1A MUC5AC MYH13 MYH8 MYL1 MYO18B MYO1A NFATC2 NFKB2 NFKBIA NFKBID NFKBIE NMBR NMUR1 NPFFR2 NPY2R NPY5R NTSR1 OPRD1 OPRK1 OPRL1 OPRM1 OSM OXTR P2RY10 P2RY13 P2RY4 PDE4B PDE6B PDE6C PDGFB PIK3R1 PLCH2 PLCZ1 POLR2F PRKCG PRLHR PROKR1 PTGIR PTGS2 QRFPR RAP2B RASD1 RASD2 RCAN1 REL RELA RELB RGR RGS13 RGS16 RGS2 RRAS2 RXFP1 RXFP2 RXFP3 RXFP4 RYR3 S1PR1 S1PR3 SLC8A3 SMPDL3A SSTR2 SSTR3 TACR3 TAS1R2 TGFB2 TNF TNFRSF1B TNFSF11 TNFSF14 TNFSF8 TNFSF9 TNNI3 TNNT2 TP63 TRAF6 TRPC4 TRPC7 TSHR VEGFA VIPR1
